Paper: PMC5223024
Source: Rummagene, which extracts columns of genes from supplementary tables. Genes are given as human symbols even where the study used another organism, and not in the table's order.

Column: JIR2016-4368101.nxml--Type_of_TLR
Caption: liver, colorectal, prostate, pancreatic, melanoma, glioma, and esophageal cancers, have elevated TLR expression [124–128] (**Table 4**)  TLR expression profileTLR1TLR2TLR3TLR4TLR5TLR6TLR7TLR8TLR9TLR10
Genes (10): TLR8, TLR6, TLR7, TLR4, TLR5, TLR1, TLR9, TLR3, TLR2, TLR10

Column: JIR2016-4368101.nxml--E3_ligase_or_adapter_of_E3_ligase_complex
Genes (6): TRIM27, COMMD1, TNFAIP3, TRIM38, SOCS1, PDLIM2

Column: JIR2016-4368101.nxml--dUb
Genes (11): USP18, USP25, CYLD, USP7, USP2, TNFAIP3, USP21, USP11, USP4, USP15, USP10
